Paper: PMC10864285
Gene lists read by software from the paper's tables and supplementary files (Rummagene). Names were converted to human gene symbols, whatever the organism studied; row order is not kept.

Column: 41598_2024_Article_53346.nxml-Table_1-Human_ortholog
Genes (85): AAAS, AATF, ACSBG2, ATMIN, ATP23, BCAS2, CCDC82, CCT2, CDYL2, CHAT, CIRSR, CMPK2, CPSF7, CRLF3, DCTD, DDX46, DDX54, DKK4, DNAJC9, DTWD2, EFTUD2, FAM50A, GFI1B, GK3, GTF3C3, HAT1, HINFP, LSM5, MAP1A, MCMBP, MEPCE, MOXD1, NOL8, NOSTRIN, NRDE2, NUP35, NUP42, OARD1, PABPN1L, PAN2, PBK, PDRG1, PELP1, PFDN4, PIGC, PMPCA, POLD2, POLR1F, PRRT3, RBM28, RFC4, RIOK1, RMP64, RNASEH2A, RNF113A, RNF4, RPA3, RPF2, RPS6KL1, RSL1D1, SAAL1, SF3B5, SLX4, SPRTN, SRRM2, TDRD1, TDRD5, TIMM23, TIPIN, TMEM80, TSEN54, UBE2Q1, UTP20, WDR24, YJU2, YTHDC2, ZC3H18, ZDHHC2, ZFP92, ZNF20, ZNF362, ZNF668, ZNF692, ZNF763, ZSCAN4
